Paper: PMC5615354
Gene lists read by software from the paper's tables and supplementary files (Rummagene). Names were converted to human gene symbols, whatever the organism studied; row order is not kept.

Column: genes-08-00221.nxml--Gene
Caption: Chromo4 real-time PCR system. The primer sets for amplifying targeted genes are listed in **Table 1**  Primer sets used for quantitative real time PCR (qRT–PCR)IL-1βIL-6IL-8CCL2MMP-3IL-10CXCL9CXCL10CXCL12CCR2CXCR3CXCR4CCR5ACTB
Genes (12): IL6 CCR5 IL10 MMP3 CXCR3 ACTB CCR2 CXCL9 CXCL10 CCL2 CXCR4 CXCL12
